Paper: PMC9886283 (part 37 of 238)
Gene lists read by software from the paper's tables and supplementary files (Rummagene). Names were converted to human gene symbols, whatever the organism studied; row order is not kept.

Column: Table1.XLSX-target_module_up_symbol-Unnamed_212
Caption: Click here for additional data file
Genes (2470): AAAS AACS AAK1 AAMDC AAR2 AARS1 AASDHPPT ABCA1 ABCB1 ABCB6 ABCB7 ABCC2 ABCC5 ABCC9 ABCD1 ABCF1 ABHD2 ABHD4 ABHD6 ACAD10 ACADM ACADS ACADSB ACAP2 ACBD3 ACE ACKR1 ACKR3 ACKR4 ACO2 ACOT11 ACOT7 ACOX2 ACP1 ACP2 ACSBG1 ACSL6 ACSM5 ACTA2 ACTL6B ACTN4 ACTR10 ACTR5 ACTR6 ACVR1B ACVRL1 ADAM15 ADAM17 ADAM19 ADAM9 ADAMDEC1 ADAMTS2 ADAMTS6 ADARB1 ADARB2 ADAT1 ADCK2 ADCY7 ADGRA2 ADGRB2 ADGRG1 ADK ADM2 ADRA2C ADRB2 ADTRP AEN AFG3L2 AGAP1 AGFG1 AGL AGR2 AIMP2 AIRIM AK1 AK2 AK5 AKAP6 AKAP7 AKAP8 AKAP8L AKR1A1 AKR7A2 AKR7A3 AKTIP ALDH3B1 ALDH5A1 ALDH9A1 ALDOC ALG12 ALG6 ALG8 ALOX12 ALOXE3 AMBRA1 AMD1 AMDHD2 AMZ2 ANAPC13 ANAPC15 ANAPC2 ANAPC5 ANGEL2 ANGPTL4 ANKH ANKHD1 ANKMY2 ANKRD1 ANKRD10 ANKRD17 ANKRD2 ANKRD26 ANKZF1 ANO3 ANP32A ANP32B ANP32E ANPEP ANTKMT ANXA3 ANXA6 ANXA7 AOC2 AP1B1 AP1G1 AP1G2 AP4M1 AP5Z1 APAF1 APBA3 APBB1 APBB2 APBB3 APMAP APOBR APOO APOOL APPL2 APRT AQP7 AQP9 ARAP2 ARB2A AREL1 ARF1 ARGLU1 ARHGAP1 ARHGAP17 ARHGAP19 ARHGAP35 ARHGEF10 ARHGEF15 ARHGEF28 ARID4B ARID5B ARK2N ARL2 ARL2BP ARL4A ARL6IP1 ARL6IP4 ARL6IP5 ARL8B ARMC1 ARMC6 ARMCX4 ARPC1A ARPC5 ARPP19 ARSA ASB6 ASCC1 ASF1B ASGR1 ASH1L ASIC2 ATAD2B ATAT1 ATF4 ATF6B ATG101 ATG13 ATG2A ATG5 ATIC ATOX1 ATP10A ATP11B ATP13A2 ATP5F1B ATP5MF ATP5MG ATP6V0B ATP6V0E1 ATP6V0E2 ATP6V1C1 ATP6V1D ATP8A1 AVEN AVPR1A AXIN1 AXL B2M B3GALT4 B3GNT3 B4GALT3 B9D1 BAALC BAAT BABAM1 BACE2 BAG1 BAG4 BAG5 BAMBI BANF1 BANP BATF3 BAZ1A BAZ2A BBC3 BBS10 BCAP29 BCAS1 BCAT1 BCL2 BCL2A1 BCL6 BCL7B BCL9 BCS1L BEX3 BHLHE40 BID BIK BIRC2 BIRC5 BLCAP BLK BLMH BLNK BLTP2 BMP4 BMPR2 BNC1 BNC2 BNIP3 BOLA1 BRAP BRCA1 BRD7 BRINP2 BRSK2 BRWD1 BSDC1 BSPRY BST2 BTBD2 BTD BTK BUB3 BUD23 BZW1 C11orf24 C12orf43 C19orf53 C1QA C1orf174 C1orf50 C2CD2L C2CD3 C2orf68 C2orf72 C3orf18 C5orf15 C9orf78 CA5B CACNA1A CACNA2D2 CADM1 CADM3 CALD1 CALU CAMK1G CAMLG CAMTA2 CANT1 CAPN1 CAPN11 CAPN5 CAPNS1 CAPZB CARM1 CARTPT CASC3 CASP1 CASP10 CASP2 CASP4 CASP9 CASQ1 CASS4 CBFA2T3 CBLC CBR3 CBX3 CBX4 CBX7 CCDC170 CCDC177 CCDC28A CCDC85B CCDC9 CCDC90B CCDC92 CCL4 CCL5 CCN4 CCNA1 CCND1 CCND3 CCNF CCNG2 CCNT1 CCP110 CCPG1 CCRL2 CCT3 CCT4 CCT6B CCT7 CD164 CD200 CD209 CD2BP2 CD320 CD52 CD55 CD59 CD93 CDC14A CDC16 CDC20 CDC23 CDC25A CDC27 CDC37L1 CDC42 CDC50A CDCA4 CDH10 CDH13 CDH15 CDH2 CDH22 CDH8 CDIP1 CDK1 CDK14 CDK18 CDK2 CDK2AP1 CDK4 CDK5RAP2 CDK6 CDKAL1 CDKL3 CDKN3 CDS1 CDS2 CDV3 CEBPD CEBPG CEBPZ CEMIP2 CENPA CENPM CENPQ CENPT CENPU CEP104 CEP112 CEP76 CEP97 CEPT1 CERS4 CERS6 CES1 CFAP69 CFB CGRRF1 CHAC1 CHD5 CHEK2 CHERP CHGA CHKB CHN1 CHP2 CHPF CHRNA10 CHST1 CHSY1 CIITA CIRSR CIT CKAP5 CKS1B CLCA2 CLEC10A CLEC16A CLEC4A CLIC2 CLINT1 CLIP1 CLIP3 CLIP4 CLK3 CLN6 CLN8 CLPTM1 CLPX CLUL1 CMAS CNGA1 CNIH4 CNKSR2 CNN2 CNNM4 COA1 COA3 COA4 COBLL1 COG2 COL1A1 COL1A2 COL3A1 COL4A5 COL4A6 COL9A1 COLGALT2 COMMD8 COPB1 COPB2 COPS3 COPZ2 COQ8A CORT COX15 COX6A1 COX7A2 COXFA4 CPLX2 CPM CPNE6 CPNE7 CPSF4 CPSF7 CR1 CRABP2 CRAT CREB3 CREB3L1 CREBBP CREG1 CRELD1 CRELD2 CRH CRHR1 CRIP1 CRISPLD2 CRK CRLF3 CRMP1 CRTAP CRYBG2 CRYZ CS CSAD CSDC2 CSE1L CSF2 CSGALNACT1 CSGALNACT2 CSRNP3 CTDSP1 CTDSPL CTF1 CTNNA2 CTNS CTPS1 CTPS2 CTR9 CTRL CTSA CTSC CTSD CTSG CTSL CTTN CUL2 CUL4A CUL4B CUL7 CWH43 CXCR4 CXXC4 CYB561 CYB5R1 CYP11A1 CYP1B1 CYP20A1 CYP27A1 CYP46A1 CYP4B1 CYP4F11 CYP51A1 CYTH2 DAG1 DAGLA DAPK2 DAPP1 DARS1 DARS2 DAXX DBF4 DBF4B DBR1 DCAF17 DCAF4 DCLK2 DCLRE1B DCLRE1C DCP2 DCPS DCTN3 DDIT3 DDO DDT DDX1 DDX11 DDX21 DDX42 DDX43 DDX46 DDX50 DDX52 DDX56 DECR1 DEK DELE1 DENND2A DENND3 DENND5A DENND6B DENR DEPP1 DEPTOR DFFB DGCR8 DGKG DGKI DGUOK DHCR7 DHDDS DHRS11 DHRS3 DHX35 DIAPH2 DIDO1 DIO1 DKK3 DLD DLGAP1 DLGAP4 DLGAP5 DMAC2L DMPK DNAH17 DNAH7 DNAI4 DNAJB2 DNAJB4 DNAJB5 DNAJB9 DNAJC15 DNAJC16 DNAJC2 DNAJC22 DNAJC8 DNASE1 DNASE2 DNM1 DNPEP DOCK10 DOCK3 DOCK4 DOK1 DOK2 DOK3 DOLK DOLPP1 DOP1A DPF3 DPH2 DPY19L1 DR1 DRAM1 DRAP1 DSTYK DTL DTX2 DTX3 DTYMK DUS1L DUS2 DUSP3 DUSP5 DUSP6 DYNC1LI2 DYRK1A DYRK3 E2F2 E2F4 E2F5 E4F1 EAF2 EAPP EBLN2 EBNA1BP2 ECHS1 ECI1 ECI2 EDEM1 EED EFCAB14 EFCC1 EFNB1 EFS EGF EHD1 EIF1 EIF1B EIF2AK3 EIF2B5 EIF2S2 EIF2S3 EIF4A1 EIF4A3 EIF4B EIF4E EIF4G1 EIF5A2 ELK3 ELL ELMO2 ELMO3 ELOA ELOC ELOVL2 ELOVL6 ELSPBP1 EMC1 EMC3 EMC7 EMC8 EMD EMSY EN1 ENAH ENOSF1 ENPP2 ENPP4 ENTPD7 EPAS1 EPB41L4A EPHA2 EPHA5 EPHB1 EPHB2 EPHB6 EPM2A EPN2 EPN3 EPRS1 EPS15L1 ERBB3 ERBB4 ERC1 ERGIC2 ERLIN1 ERN1 ERO1A ERO1B ESD ESRRA ETFB ETV4 ETV7 EVI5 EXO1 EXOSC2 EXOSC8 EXOSC9 EXPH5 EXTL2 EZH2 EZR F10 F3 FAAH FABP3 FABP7 FADD FAM110B FAM111A FAM124B FAM193A FAM193B FAM20B FAM234B FAN1 FANCE FAS FAT1 FBXL14 FBXL6 FBXO11 FBXO2 FBXO28 FBXO3 FBXO38 FBXW7 FCER1G FCN1 FDFT1 FDXR FEM1B FEZ1 FEZ2 FGD2 FGF12 FGF14 FGF5 FGL2 FH FHL2 FHL3 FIBP FIG4 FILIP1L FKBP10 FKBP14 FKBP1B FKBP3 FKBP9 FKBPL FKRP FLT4 FNBP4 FOLR2 FOSB FOXA2 FOXC1 FOXD2 FOXI1 FOXJ3 FPR3 FRK FRMD4A FRMPD1 FRMPD4 FRS2 FRY FSD1 FTO FUS FUT1 FXYD5 FXYD7 FYCO1 FZD7 FZD9 G3BP1 GAA GAB2 GABARAPL1 GABBR2 GABRA4 GABRB1 GABRP GADD45A GADD45B GAGE1 GALE GALNT7 GAP43 GARRE1 GATA2 GATA4 GATAD1 GCC2 GCDH GCK GCKR GCLM GCNT1 GDAP1 GDPD5 GEMIN2 GEMIN4 GFOD1 GFPT1 GGA2 GGCT GGNBP2 GGT1 GID4 GID8 GINS1 GINS3 GIPC2 GIT1 GJA5 GJB1 GJC2 GLB1 GLCE GLI2 GLI3 GLT8D1 GLT8D2 GLYR1 GMCL1 GMDS GMPR GMPR2 GNA11 GNA14 GNA15 GNAI1 GNB5 GNL3 GNPDA1 GNRH1 GOLGA3 GOLPH3 GOLT1B GON4L GOSR2 GOT1 GPATCH1 GPATCH2L GPATCH8 GPBP1L1 GPC1 GPC4 GPER1 GPKOW GPLD1 GPR107 GPR132 GPR153 GPR162 GPR22 GPR63 GPR65 GPRASP1 GPRC5A GPX3 GPX4 GRAP GRB10 GRHPR GRIA4 GRIK1 GRIK5 GRIN1 GRN GRPEL1 GSK3A GSN GSPT2 GSR GSS GSTA3 GSTK1 GSTP1 GTF2A2 GTF2B GTF2E2 GTPBP2 GUK1 H2AC6 H2AC8 H2BC12 H2BC21 HACD1 HADHB HAUS4 HAUS5 HBB HBEGF HBQ1 HCCS HDAC1 HDAC6 HDAC9 HDC HDGFL3 HEBP1 HERC1 HERC3 HERC4 HERC6 HES1 HES2 HHAT HIF1AN HIGD2A HIP1 HIRIP3 HK1 HLA-A HLA-B HLA-DMA HLA-DPA1 HLA-DQB1 HLA-DRA HLA-DRB1 HLF HLX HMCES HMG20B HMGA1 HMGCL HMMR HNRNPAB HNRNPF HNRNPU HNRNPUL1 HOOK2 HOXA1 HOXA2 HOXA3 HOXB7 HOXC10 HOXC6 HOXC8 HP HP1BP3 HPCA HPGDS HPRT1 HPS1 HPS6 HPSE HRC HRH3 HS2ST1 HS3ST2 HSD17B10 HSD17B2 HSD17B6 HSF2 HSP90B1 HSPA13 HSPA14 HSPA4 HSPB1 HSPB6 HSPBP1 HSPD1 HTATIP2 HTN3 HTR1E HTR2A HUS1 HUWE1 HYAL1 IARS1 IBTK ICAM1 ICAM3 ICAM5 ICE2 ICMT ICOSLG ID2 ID3 IDH3B IDH3G IDUA IFI16 IFI44 IFRD2 IFT20 IFT25 IFT46 IFT56 IGF2R IGFBP4 IGSF1 IGSF9B IKBKB IKBKE IKZF1 IKZF5 IL10 IL10RA IL10RB IL13RA1 IL1B IL24 IL36R IL4R ILF2 ILKAP IMMT IMP3 IMP4 IMPA1 IMPA2 IMPDH1 IMPDH2 INAVA INF2 ING1 INPP5K INPPL1 INTS11 INTS13 INTS6 IP6K1 IP6K2 IPO7 IPO9 IQCE IQSEC2 IRAK1 IRAK4 IRX5 ISG20 IST1 ITGA1 ITGA10 ITGA4 ITGB1BP2 ITGB2 ITGB5 ITGB6 ITIH2 ITM2A ITM2B ITPA ITPKB ITPR2 ITPRID2 ITSN2 JADE1 JADE2 JAKMIP2 JCAD JMJD6 JRKL JTB JUN JUNB KALRN KANK3 KARS1 KATNIP KAZALD1 KBTBD2 KCNA1 KCNA5 KCNAB1 KCNC1 KCNC4 KCNE4 KCNH6 KCNIP2 KCNJ6 KCNJ9 KCNK1 KCNK15 KCNMA1 KCNMB1 KCNQ2 KCTD13 KCTD5 KDELR2 KDM4B KDM4C KDM5A KDM6A KEAP1 KERA KHDRBS1 KHNYN KIAA0319 KIAA0513 KIF14 KIF17 KIF2C KIF3B KIF5B KIT KL KLF7 KLHDC2 KLHL21 KLHL26 KLHL27 KLRB1 KLRD1 KMO KNOP1 KRCC1 KRT1 KRT10 KRT32 KRT9 KTN1 KYAT1 KYNU L1CAM LAGE3 LAMTOR2 LANCL1 LARP4 LARP6 LARS1 LARS2 LCAT LDAH LDB2 LDOC1 LEMD3 LEPR LEPROTL1 LETMD1 LGALS3 LGALS3BP LGALS8 LGALSL LGMN LIG1 LILRA2 LIMK2 LIMS2 LIN37 LIN7B LINS1 LIPA LIPG LMBR1L LMBRD1 LMF1 LMNB1 LMNB2 LMTK1 LNPEP LOXL1 LPXN LRRC32 LRRC36 LRRC40 LRRN3 LRRTM4 LSG1 LSM2 LSM4 LSM6 LSS LTB LTBP3 LTBP4 LTBR LTF LUC7L3 LUZP2 LY6E LY6G6C LY6H LYN LYPD3 LYPLA1 LYPLA2 LYST LYZ LZTR1 MACF1 MACROD1 MAFG MAG MAGEL2 MALL MALT1 MAN1A2 MAN1C1 MAN2B2 MAP1LC3B MAP2K1 MAP2K2 MAP2K5 MAP3K12 MAP3K4 MAP3K6 MAP3K7 MAP3K7CL MAP4K3 MAP7 MAP9 MAPK13 MAPK1IP1L MAPK7 MAPK8IP2 MAPKAPK5 MARCKS MARCKSL1 MARF1 MARK1 MARK4 MAST2 MATK MAU2 MCAT MCC MDH2 ME2 MEAK7 MECR MED12 MED15 MED17 MED18 MED24 MED25 MED28 MED6 MED9 MEF2C MEPCE METAP1 METTL18 METTL25B MFAP4 MFHAS1 MFSD6 MGAT1 MGAT4A MGAT4C MGST2 MIA3 MICAL3 MICALL1 MID1IP1 MID2 MINDY1 MINPP1 MIS18A MKRN2 MKS1 MLF1 MLYCD MMP1 MMP24 MMUT MN1 MNAT1 MNMIP1 MOB1A MOB3B MOCS1 MOG MOK MORC3 MPC1 MPHOSPH6 MPP2 MPPED2 MPST MPV17 MRAS MRM3 MRNIP MRPL16 MRPL3 MRPL39 MRPL42 MRPL46 MRPS10 MRPS11 MRPS16 MRPS34 MRS2 MRTFB MSH3 MSH6 MTAP MTCH2 MTCL2 MTDH MTERF1 MTERF4 MTFR1 MTHFD2 MTIF2 MTM1 MTOR MTRR MVP MX1 MXD1 MXRA5 MYBL1 MYC MYCBP2 MYL5 MYLK MYLK3 MYNN MYO6 MYO9B MYRIP MZT2A N4BP1 N4BP2L1 N4BP3 NAA15 NAA50 NAB2 NAP1L1 NARF NARS2 NAT9 NAXD NBAS NBEA NBR1 NCAM2 NCAPG NCAPG2 NCBP3 NCF2 NCOA2 NCOR2 NCR3 NCS1 NCSTN NDOR1 NDP NDRG4 NDST3 NDUFA3 NDUFAF4 NDUFB1 NDUFC1 NDUFS8 NDUFV1 NECAB2 NECAP2 NEDD9 NEK1 NELFB NELFCD NENF NEU1 NEU3 NEURL1 NEUROD2 NEUROD6 NFATC2IP NFATC4 NFIL3 NFIX NFKB2 NFKBIE NGRN NHLH1 NHLH2 NHP2 NID2 NIP7 NIPA2 NIPBL NIPSNAP1 NIPSNAP3B NISCH NIT2 NKAIN1 NKIRAS2 NLK NMB NMD3 NMI NMRK1 NMU NNT NOAZFP NOCT NOD1 NOL3 NOL8 NOL9 NOLC1 NOP16 NOP53 NOTCH1 NOTCH4 NPC1 NPC2 NPM1 NPR3 NPRL2 NQO1 NR1H2 NR2E1 NR2F2 NR4A2 NR6A1 NRBP1 NRDE2 NRG1 NRGN NRIP2 NRN1 NRXN2 NSD2 NSDHL NSL1 NT5DC3 NTM NTRK2 NUCB1 NUDT1 NUDT9 NUP188 NUP205 NUP210 NUP42 NUP85 NUP88 NUP93 NUPR1 NUSAP1 NVL NXPH3 OBSL1 OCA2 ODF2 OFD1 OGA OGDH OLFM1 OMD OPCML OPLAH OR12D2 OR12D3 ORAI3 ORM1 ORMDL2 OSBP OSBP2 OSBPL2 OSBPL9 OSER1 OSGIN1 OSGIN2 OSTF1 OSTM1 OXLD1 OXSM P2RY14 P3H4 P4HA2 PA2G4 PACC1 PACS2 PACSIN3 PAICS PAK3 PAK4 PAK6 PANK3 PAPOLA PAPOLG PAPPA PARP16 PARP3 PAX3 PBRM1 PCBP1 PCDHA9 PCK2 PCLAF PCTP PCYOX1L PDCD10 PDCD4 PDCD6IP PDE1A PDE1C PDE4A PDE8A PDGFB PDK1 PDK2 PDSS1 PDSS2 PDZD8 PEBP1 PES1 PEX11A PEX12 PEX16 PEX5 PEX7 PFAS PFKFB2 PFKFB3 PFKL PGAM1 PGAP1 PGAP4 PGBD5 PGM1 PGM5 PGP PHACTR2 PHB1 PHC1 PHC3 PHF21A PHF7 PHGDH PHKA1 PHKG2 PHLDB1 PHYH PHYHIP PI4KA PIAS1 PIDD1 PIEZO1 PIGF PIGG PIGQ PIK3R3 PIK3R5 PIP4K2B PKD1 PKIG PKP4 PLA2G15 PLBD1 PLCB3 PLCL2 PLD2 PLEK PLEK2 PLEKHA1 PLEKHB2 PLEKHG6 PLEKHH3 PLEKHJ1 PLIN1 PLK1 PLN PLOD3 PLPP2 PLPPR2 PLPPR4 PLS1 PLSCR1 PLSCR3 PLXNA1 PMAIP1 PMEPA1 PMF1 PMM2 PMPCB PNISR PNMA8A PNP PNPLA2 PNPO POLD3 POLD4 POLDIP2 POLDIP3 POLE2 POLH POLR1C POLR1D POLR2D POLR2G POLR2H POLR3C POLR3D POLR3E POLR3G POLRMT POP1 POP4 POP5 POPDC2 POU2F2 PPA2 PPARD PPCS PPFIA2 PPFIBP2 PPIH PPIP5K1 PPM1D PPME1 PPOX PPP1CC PPP1R12A PPP1R12B PPP1R13B PPP1R13L PPP1R15A PPP1R16B PPP1R37 PPP2R2A PPP2R3C PPP5C PQBP1 PRAF2 PRCP PRDM10 PRDX1 PREP PRKAG1 PRKAG2 PRKAR2A PRKCG PRKCQ PRKG1 PRKN PRKRA PRKRIP1 PRKX PRMT1 PRMT5 PRNP PRODH PRPF31 PRPH2 PRPS1 PRPSAP1 PRR15L PRRC1 PRSS16 PRUNE1 PSAP PSD PSEN1 PSEN2 PSMA5 PSMB4 PSMB6 PSMB7 PSMB8 PSMB9 PSMC2 PSMC4 PSMD10 PSMD9 PSME1 PSME3IP1 PSMF1 PSMG2 PTCD3 PTCH2 PTGES PTGS2 PTH1R PTK2B PTPN1 PTPN12 PTPN22 PTPN6 PTPRC PTPRF PTPRG PTPRO PTPRR PTRH2 PTTG1 PURA PUS7 PVR PWP1 PXMP2 PYCARD QDPR QPCT QRICH1 QRSL1 QTRT2 R3HCC1 R3HCC1L RAB11B RAB11FIP1 RAB11FIP2 RAB1A RAB21 RAB31 RAB33B RAB36 RAB3A RAB4A RAB5B RAB6B RAB7A RABGAP1L RACGAP1 RACK1 RAD1 RAD52 RAD54L2 RALA RALGPS1 RANBP6 RAP1GAP RAP2B RAP2C RAPGEF3 RAPGEF5 RASAL2 RASGRP1 RASGRP2 RASL10A RASSF2 RBBP4 RBBP7 RBCK1 RBFOX2 RBKS RBM10 RBM14 RBM15 RBM22 RBM25 RBM28 RBM34 RBM41 RBM6 RBM8A RBP4 RCBTB2 RCHY1 RCN1 RCN2 RCOR1 RDH11 RDH5 REEP1 REEP2 REEP4 RELB RER1 RERGL RETREG3 RFC2 RFC3 RFK RFPL2 RFX3 RGL2 RGN RGS17 RGS4 RHBDL1 RHCE RHOQ RIDA RIMS1 RIN2 RING1 RIOX2 RIPK1 RLIG1 RMC1 RMND5A RMND5B RNF103 RNF111 RNF170 RNF19B RNF216 RNF24 RNF25 RNF34 RNGTT RNPEPL1 ROGDI ROR1 RPA2 RPGRIP1L RPH3AL RPL13 RPL13A RPL15 RPL17 RPL19 RPL23A RPL31 RPL32 RPL35 RPL36AL RPL37 RPL37A RPP38 RPRM RPS15A RPS2 RPS21 RPS24 RPS27 RPS3 RPS3A RPS5 RPS6KA1 RPS6KA6 RPS7 RPUSD2 RRAD RREB1 RRM1 RRN3 RRP12 RRP8 RSAD2 RSBN1 RSU1 RTRAF RUNX1 RUNX1T1 RUSC2 RUVBL2 RXYLT1 RYBP S100A5 SAC3D1 SALL1 SAMD4A SAMD4B SAMM50 SAP18 SASH1 SATB1 SAV1 SAYSD1 SBNO2 SCAMP2 SCAMP3 SCAMP5 SCARB1 SCCPDH SCFD1 SCML1 SCN3B SCN7A SCN8A SCNN1D SDF2 SDF4 SDHB SDS SEC13 SEC14L1 SEC24A SEC31A SEC61A1 SEC61A2 SECISBP2L SEH1L SEL1L SELENBP1 SELENOT SELL SEMA4D SEMA6A SENP3 SEPHS1 SERBP1 SERINC3 SERPINA7 SERPINB2 SERPINF1 SERPINI1 SETBP1 SETD1A SETD2 SETMAR SETX SFI1 SFPQ SFRP5 SGCB SGK2 SGSM2 SGTA SH2D2A SH2D3A SH3BP5 SH3GLB2 SH3PXD2A SH3TC2 SHB SHISAL1 SHMT1 SHOC2 SIAH2 SIDT2 SIGIRR SIGLEC9 SIGMAR1 SIRT2 SIRT4 SIVA1 SKIC2 SKIC8 SKP1 SLAMF1 SLC12A5 SLC14A1 SLC17A6 SLC19A1 SLC1A2 SLC1A3 SLC22A4 SLC22A5 SLC24A2 SLC25A13 SLC25A17 SLC25A3 SLC26A2 SLC27A2 SLC28A3 SLC2A10 SLC2A6 SLC2A9 SLC31A1 SLC35A5 SLC35D2 SLC35F6 SLC37A4 SLC38A7 SLC39A14 SLC3A2 SLC48A1 SLC4A3 SLC4A4 SLC50A1 SLC5A1 SLC6A12 SLC6A13 SLC6A16 SLC75A1 SLC7A8 SLC8A2 SLC8B1 SLC9D1 SLCO1A2 SLCO1C1 SLIRP SLIT2 SLITRK5 SLK SMAD1 SMAD2 SMAD3 SMARCAL1 SMARCD1 SMARCE1 SMC3 SMC4 SMC6 SMG1 SMIM7 SMIM8 SMPD1 SMPD3 SMS SMU1 SMUG1 SNAI2 SNAP25 SNAPC3 SNCAIP SND1 SNF8 SNRK SNRNP40 SNRNP70 SNRPA SNRPF SNW1 SNX11 SNX13 SOAT1 SOBP SOCS1 SOCS7 SOD1 SOD2 SORBS2 SORBS3 SORCS3 SORD SOS1 SOX13 SOX17 SOX2 SOX5 SP110 SP140 SP4 SPACA9 SPAG5 SPAG6 SPAG9 SPCS1 SPEG SPHK1 SPI1 SPOP SPSB1 SPTB SPTBN1 SPTBN4 SPTLC1 SPTLC2 SRC SREK1IP1 SRGAP3 SRM SRP54 SRPK2 SRPRB SRR SRRM2 SRRT SRSF11 SRSF3 SRSF4 SRSF6 SRSF7 SSBP1 SSH3 SSNA1 SSPN SSR1 ST18 ST3GAL2 ST3GAL4 ST3GAL5 ST6GALNAC2 ST8SIA1 ST8SIA3 ST8SIA5 STAG3 STAP2 STARD3 STARD5 STARD8 STAT1 STAT2 STAT5B STK10 STK38L STMN1 STON1 STS STX12 STX3 STX7 STXBP1 STXBP2 STXBP5L SUGP1 SUGP2 SULF1 SULT1B1 SULT4A1 SUMO3 SUPT16H SUPT7L SURF1 SUSD4 SUV39H1 SV2A SYK SYNCRIP SYNJ2 SYPL1 SYT5 SZT2 TACC3 TAF1 TAF10 TAF2 TAF5 TAF5L TAF6L TAGLN2 TAP1 TARS1 TATDN2 TAX1BP1 TAX1BP3 TBC1D13 TBC1D2B TBC1D30 TBC1D4 TBC1D9 TBCB TBKBP1 TBL1X TBPL1 TBX1 TBX19 TBX2 TBXA2R TCEA2 TCEAL4 TCF12 TCF3 TCFL5 TCN1 TCP11L1 TCTA TCTN1 TDG TDP1 TDP2 TDRKH TEF TEFM TERF2IP TERT TEX264 TF TFIP11 TFPI TFR2 TGFB2 TGFBR2 TGM2 TGS1 THAP10 THAP4 THAP7 THBD THBS3 THOC2 THOC7 THRA THUMPD2 THY1 TIAM1 TICAM1 TIMM17A TIMM17B TIMM23 TIMM44 TIMM50 TIMM8B TIMP3 TIMP4 TIPARP TIPRL TJP1 TJP2 TLN2 TM4SF5 TM9SF3 TMBIM6 TMCC1 TMCC2 TMCO6 TMED1 TMEM100 TMEM109 TMEM11 TMEM135 TMEM144 TMEM151B TMEM208 TMEM248 TMEM33 TMEM39B TMEM43 TMEM53 TMEM59 TMEM80 TMF1 TMLHE TMOD2 TMPO TMX1 TNC TNFRSF10B TNFRSF12A TNFRSF1B TNFRSF25 TNFSF13 TNN TNNI3K TOLLIP TOM1L2 TOP2A TOP2B TP53 TPD52L1 TPMT TPO TPP1 TPP2 TPPP TPPP3 TPSB2 TPX2 TRA2B TRAK1 TRAM2 TRAPPC6A TREM1 TREM2 TRIAP1 TRIB2 TRIB3 TRIM13 TRIM22 TRIM25 TRIM27 TRIM28 TRIM3 TRIM32 TRIM38 TRIM44 TRIM45 TRIM46 TRIM62 TRIP10 TRIP12 TRIP6 TRMT112 TRMT13 TRMT1L TRMT61A TRPC6 TRPM2 TSC22D2 TSC22D3 TSG101 TSKS TSKU TSLIG3A TSN TSPAN13 TSPAN14 TSPAN3 TSPAN4 TSPAN6 TSPAN8 TSPYL1 TSPYL2 TTC13 TTC19 TTC22 TTC33 TTC39A TTLL1 TTLL4 TUBA8 TUBB TUBG1 TUBG2 TUBGCP2 TUG1 TULP4 TUT7 TWF1 TWF2 TXNL4A TXNRD2 TYROBP TYW2 TZMP1 U2SURP UAP1 UBA52 UBAP2 UBE2C UBE2D3 UBE2E1 UBE2G1 UBE2L6 UBE2S UBE2V2 UBE2Z UBE3A UBE4A UBIAD1 UBL4A UBN1 UBQLN2 UBR2 UBR5 UBR7 UBXN1 UBXN2B UBXN4 UBXN6 UCK2 UCN ULBP2 UNC50 UNC93A UPB1 UPF3A UPP1 UQCC1 UQCR11 USB1 USP1 USP21 USP27X USP6NL USP7 USP9X UTP18 UTP25 VAC14 VAMP1 VAMP3 VAMP8 VAV1 VAV2 VAV3 VCP VDAC2 VEGFB VPS11 VPS16 VPS28 VPS35 VPS37B VPS37C VPS4A VPS53 VRK1 VWA1 VWA5A VWA8 WARS1 WAS WBP2 WDR12 WDR13 WDR33 WDR37 WDR4 WDR43 WDR44 WDR47 WDR7 WEE1 WFDC1 WFS1 WIF1 WIPF2 WIPI1 WNK1 WWC2 WWTR1 XBP1 XCL1 XDH XPNPEP2 XPO1 XPO6 XPO7 XPOT XRCC5 YBX1 YIPF4 YJU2B YKT6 YPEL5 YTHDF1 ZBED2 ZBTB17 ZBTB22 ZBTB3 ZBTB38 ZBTB39 ZBTB5 ZBTB7B ZC3H7A ZC4H2 ZCCHC10 ZDHHC11 ZDHHC7 ZFHX2 ZFR2 ZFTRAF1 ZKSCAN1 ZKSCAN3 ZKSCAN4 ZKSCAN5 ZNF106 ZNF112 ZNF132 ZNF140 ZNF154 ZNF175 ZNF195 ZNF202 ZNF207 ZNF222 ZNF226 ZNF227 ZNF235 ZNF239 ZNF24 ZNF250 ZNF276 ZNF318 ZNF33B ZNF343 ZNF350 ZNF394 ZNF423 ZNF428 ZNF430 ZNF442 ZNF446 ZNF451 ZNF484 ZNF500 ZNF536 ZNF571 ZNF574 ZNF576 ZNF589 ZNF592 ZNF609 ZNF652 ZNF668 ZNF671 ZNF696 ZNF710 ZNF711 ZNF74 ZNF821 ZPR1 ZSCAN31 ZSCAN9 ZSWIM1 ZWILCH ZXDC
